Paper: PMC11873725
Gene lists read by software from the paper's tables and supplementary files (Rummagene). Names were converted to human gene symbols, whatever the organism studied; row order is not kept.

Column: cd-24-0559_supplementary_tables_1-7_suppst1.xlsx-Table_S1-Unnamed_3; cd-24-0559_supplementary_figure_7_suppsf7.pdf-0-Gene
Genes (20): B2M CPNE1 EIF3C EIF3CL EXOSC9 HLA-A IRF2 KANSL1 KANSL2 MEAF6 NFYC NSD1 RBM12 RPN2 SAMD13 SRP19 TAP1 TAP2 TAPBP TBL1X

Column: cd-24-0559_supplementary_tables_1-7_suppst1.xlsx-TableS3-Table_S3_Number_of_motifs_10kbp_from_MHC_Class_I_processing_genes_that_were_targeted_by_a_small_library_CRISPR_screen
Genes (7): B2M HLA-A IRF2 NLRC5 TAP1 TAP2 TAPBP

Column: cd-24-0559_supplementary_tables_1-7_suppst1.xlsx-Table_S7-Table_S7_List_of_qRT-PCR_primer_sequences
Genes (13): AR B2M CANX FOXA1 GAPDH GRHL2 HLA-A HLA-B HLA-C IRF2 TAP1 TAP2 TAPBP
